Paper: PMC10272561
Gene lists read by software from the paper's tables and supplementary files (Rummagene). Names were converted to human gene symbols, whatever the organism studied; row order is not kept.

Column: Table_4.XLSX-Supplementary_Table_4-gene
Caption: 123, 199, 295, and 106 marker genes in Mic0, Mic1, Mic2, and Mic3, respectively (**Supplementary Table 4**)  Click here for additional data file
Genes (693): CYTH1, RPS2, GZMA, STK17B, PLEKHA7, KLF2, KCTD12, RPS4X, LCK, CSF3R, CEBPB, PLTP, ZFHX3, LEPROTL1, TFRC, ITGAX, HLA-E, UBA52, TSC22D3, RPL34, SYNE1, FAU, TMEM181, NAALADL2, STRBP, RPL13A, SPON2, EEF1A1, PPP2R2B, RPS27, HERPUD1, MRC1, SPI1, TXNIP, PMP22, PPP2R5C, NLRC5, BAIAP2L1, BTN3A1, TRAF3IP3, GADD45B, APOO, LITAF, HSP90AA1, RPL27A, UQCRB, COLEC12, ITGAL, RNASE1, ETS2, IQSEC1, PSMB9, SLC8A1, UTRN, SYTL3, PLAC8, AGFG1, GAPDH, SRGAP2, ZFYVE28, JAK1, PITPNC1, ADCY9, CACNA1A, SIK3, CYTIP, SSBP3, PAM, TMEM176B, ANTXR2, SPIDR, ARHGAP18, LDLRAD4, RPL19, NBEAL1, CALR, RPL10A, IRF1, FGFBP2, GBP2, RPL23, ACAP1, TENM4, KHDRBS3, DDIT4, NCALD, RPL4, KHDRBS2, NRP1, PADI2, TC2N, ME1, MAP4K4, APBB1IP, EEF1D, TUBA1B, RPS17, TSHZ3, RPS8, VSIG4, CPNE8, RPL29, RGS2, PTMA, RASA3, UBE2E2, HMGB1, EPS15, IFITM2, CSF2RA, ATF7IP, PGM5, IQGAP1, DENND3, PSAP, WNT2B, RPS18, TBC1D22A, C3, TSPAN5, GALNTL6, HLA-A, ACTG1, ACTB, TFDP2, DSCAM, STK17A, RPS15, TMEM163, LRMDA, SDK1, RPSA, CST3, RPLP0, SESTD1, PCSK7, CCDC88C, TLN2, STAB1, SYTL1, RPL28, C5AR1, KIF21A, SAMD3, BLNK, ADGRL2, TMSB4X, ST6GALNAC3, ARHGAP5, NACA, NAMPT, RAB27A, IL13RA1, HLA-DPA1, SNX29, HLA-DRB1, KLRF1, PPP1R16B, ABCA1, TPST2, RAP1GAP2, SKAP1, CNOT6L, TREM2, GLDN, RNF213, RPL14, FRMD4A, CD52, CBLB, ST3GAL6, S100A4, RYR1, PTPN4, RASAL2, ARPC1B, PALD1, CMC1, TLE5, ADAM28, ATP5MC2, EMP3, HDAC9, RASGEF1C, RPS13, P2RY8, RPL3, RBL2, PPP2R5A, DOCK8, RASGRP1, HSPA8, USP36, VMP1, LGMN, NAV3, SHTN1, PIP4K2A, RPL21, EIF2B5, UBC, AOAH, GNLY, CORO1A, SLFN12L, SYNE2, SLC2A3, PID1, STAT4, MDFIC, CFL1, AP2A2, RACK1, FAM20A, ITSN1, PLD1, TNFAIP8, OXNAD1, SARAF, MPP7, ANK3, FTL, MAP3K8, SYNGR2, RPL38, FLNA, XYLT1, RASSF8, HSPA5, PYHIN1, HMOX1, RPS12, PPP1R2, RPS9, CXCR4, PCNX1, IL32, PRDM1, GRAP2, RPL35A, RPS28, GLUL, APBA2, MBP, PRF1, PRKCB, HSPB1, GAS2L3, BCL11B, SNX9, AREG, ADD3, STK10, TTC39C, RUNX3, RPLP2, CCL4, ITK, BTN3A2, P3H2, ADGRE2, GZMB, VPS37B, GSN, SOCS6, NRP2, MS4A4A, LBH, SLCO3A1, SIDT1, ENTPD1, PLCB1, HSH2D, INPP4B, SPOCK2, SDCCAG8, CTSB, ELMO1, ITGB2, BCL6, SYK, PPIB, PTPN22, CD14, RPL24, IGSF21, SRGAP2C, VAV3, NPL, ANXA6, EPB41, ANXA1, PRKCH, P2RY12, TRPS1, RFTN1, NAV2, ERC2, CLIC1, ARHGAP24, TAGAP, ZNF831, EPB41L2, ARHGAP22, KLF12, DGKD, FCER1G, PTGDR, ITGA4, FNBP1, TBC1D4, MKNK1, SPATS2L, B2M, C1QB, DOCK9, ALOX5AP, DAPK1, MAML2, EEF2, FAM149A, HCLS1, AIF1, CD96, ATP2B4, TOMM7, PPP3CC, MYL12A, RPL6, KCNIP1, GAB2, APOC1, LY86, RNF19A, OSBPL5, DNAJC1, MAN1A1, ASAP1, RPL15, PLXDC2, FCHO2, A2M, SRGAP2B, SNTB1, EEF2K, HLA-DRB5, CAMK1D, MYH9, ADGRE5, FCHSD2, ABR, FCGBP, LPIN1, CD2, OXR1, RPL41, NKG7, RPS27A, RPL37, PTPRJ, EIF1, HSPA1A, HELB, COX4I1, PRKACB, SDCBP, TSPAN32, PRSS23, RASSF1, RTTN, TAFA1, PEAK1, NPC2, PDE4B, CYBA, HLA-C, TNFAIP2, CD48, LIMK2, AHNAK, ARAP2, MCF2L, RPS23, APBA1, NCAM1, HRH1, CD69, HPGDS, RPL32, KCNAB2, FPR1, SYNDIG1, MERTK, LY6E, PFN1, SESN1, RPL36AL, FMN1, JUN, RPL12, RABGAP1L, TRERF1, HAMP, SFMBT2, CLEC2D, C1QC, ID2, STK4, KLRD1, KLRG1, SELENOP, FYN, CR1, MYO5A, LTB, HSP90B1, ETS1, TBX21, BMP2K, ADAP2, CD63, CAPZB, RNF144B, MTHFD1L, MS4A6A, EPB41L3, PKM, AKNA, MSN, TANC1, ESR1, THEMIS, ZCCHC2, CD163, AMBRA1, RPS20, IL4R, ZDHHC20, ZNF710, ZFP36, BST2, LIMD1, RPL13, TTC7A, SLC38A1, SERINC5, CD81, LAPTM5, TPT1, MTSS1, ATG7, TOX, RPL35, XPO5, FOXN3, LIMD2, FRMD4B, RPL36, CALM1, SLC16A3, SLC16A10, STK38, RPL31, GZMH, CSGALNACT1, LPCAT1, RPL37A, KBTBD12, ZHX2, CST7, TXK, SLC2A5, ATP8A1, KCNQ3, YBX1, C1orf162, TYROBP, ZC3HAV1, PDGFD, CTSH, CHST12, CPED1, RORA, CCND3, SMCHD1, LAP3, PTPRC, PRKCQ, SRGN, ARMC9, GNG2, GRID2, DENND1B, H3-3B, TGFBI, SLC18B1, PGK1, RPL18, SLC11A1, ATP8B4, RESF1, F13A1, RPL11, ESYT2, RPS19, CEP78, MECOM, TMSB10, RHOH, SLC38A6, MEF2C, CDC42SE2, DIAPH1, S100A6, MAP3K5, HSP90AB1, SORL1, RPL7A, ITPR2, AFF3, YES1, FGF13, SH3BGRL3, KAT2B, RPL23A, ATM, RGS19, ABCC4, CD7, ADGRG1, IKZF1, IL12RB2, MS4A4E, PTPN7, LPAR1, IL7R, RPL5, IKZF3, THRB, CYFIP2, ODF2L, SLC20A1, INPP5D, EDA, SAT1, RAC2, S100A11, ERN1, RPS3, ISG20, ATP5F1E, RPS24, EYA2, MYBL1, RIPOR2, ST8SIA6, LYVE1, LHFPL2, HLA-F, FCGR3A, RAP1B, SUN2, RPS25, POGZ, BTG1, DOCK1, RPL30, SYTL2, RPS16, TYMP, PHC2, MCTP2, MCTP1, PARP15, SRPK2, HIF1A, CD247, RNF149, ALDOA, ARID5B, RGL1, CARD11, HS3ST4, C1QA, TXNRD1, RPS5, ACTN4, ARL4C, FCGR1A, RPS11, RAB20, HIVEP2, MPPED2, TIAM1, RBPJ, CEMIP2, ATP10A, DUSP2, SIGLEC1, SERF2, FCRL6, LRCH1, RNF125, TSEN54, MLLT3, DNAAF9, VASH1, PRKN, RIN2, STK39, CD44, PRR5L, PTPN2, ZNF90, PDE7A, RPL7, CD47, RRAS2, DUSP1, FKBP5, RPL8, CD36, CCL5, CX3CR1, TBC1D14, MEF2A, GNG7, PRDM11, PDGFC, SERP1, GIMAP7, SCN9A, SLA2, FMNL3, FCGR2A, FOXP2, SPP1, TMEM160, PARP8, TMEM156, CYFIP1, TNIK, STARD13, TNRC6C, DPYD, HLA-B, CACNB4, ZNF846, RPL10, TMEM71, CD74, GPX1, ST6GAL1, CAMK4, CDC14A, FOXP1, OOEP, WWP1, HLA-DQB1, HLA-DRA, C1orf21, SLC9A9, RPL27, DOCK4, SCML4, OGA, ABLIM1, HLA-DPB1, LRRK1, FAM107B, MAML3, SIPA1L1, ARHGEF3, CTSW, RPS6, ACSL1, LPCAT2, SH3RF3, ARHGDIB, RPLP1, IQGAP2, FTH1, RPS14, APOE, CD8A, CPD, PDIA3, TGFBR3, FOS, RASA2, IFI44, EVA1C, GFOD1

Column: Table_2.XLSX-Supplementary_Table_2-gene
Caption: annotation results, 44 out of the 177 genes in the green module (Figure 4A, **Supplementary Table 2**)  Click here for additional data file
Genes (173): RGS10, SLC7A7, LAPTM5, C1QB, TASL, MILR1, HLA-DRB4, LY86, RGS18, GPR183, KCNQ1, WDFY4, CCR1, CTSC, EBI3, CD68, MS4A7, GPSM3, MMRN1, CPVL, PILRA, PYCARD, EVI2B, HLA-DRA, CLEC7A, CD37, APBB1IP, SELPLG, SUSD3, LPAR6, CD86, EPSTI1, ALOX5, C1QA, CYBA, ITGB2, RNASET2, IRF8, FCGR3A, HLA-DMB, SIGLEC10, LILRB4, IFI16, ARPC1B, TREM2, FYB1, GAPT, ADORA3, CYBB, CALHM6, RASAL3, HCK, LYN, GPR65, PTPRC, CSF1R, HAVCR2, LCP1, CD84, RAB42, LIPG, HHEX, HLA-DPA1, HCLS1, GPR34, ADAP2, RGS19, TAGAP, LAIR1, ALOX5AP, LHFPL2, SOAT1, DOCK2, CD300LF, CD300C, ADAM28, IL13RA1, CD74, SLCO2B1, RNASE6, BIN2, IL1B, INPP5D, LGALS9, NCF4, NLRC4, DOCK8, NCF2, SLC15A3, KCTD12, SLA, SAMSN1, PIK3CG, MYO1F, AIF1, VSIG4, CD53, MFNG, DAPP1, CSF2RA, KCNE3, TMEM119, IL18, TGFBR1, C2, LST1, BTK, LILRA2, NCKAP1L, TMEM106A, MAF, SIGLEC5, CTSS, SLC2A5, TBXAS1, TRIM22, CYTL1, APOBEC3G, GIMAP4, IGSF6, PARVG, FGD2, PLAC8, ARHGDIB, KLHL6, RHBDF2, RNASE3, SYK, ARHGAP30, CMTM3, ARHGAP45, TFEC, TMEM156, CAPG, APOC1, FCGR1A, RNASE2, SCIN, RBM47, PLEK, CD33, TLR10, C3AR1, LAT2, HLA-DMA, C1QC, TYROBP, HACD4, CD300A, CSF3R, COL8A2, FCGR3B, CCR5, FCGBP, CXCL16, B3GNT5, FCGR2A, PIK3AP1, ITGAM, CD180, MS4A6A, CYTH4, NPC2, MNDA, LYVE1, HLA-DRB3, TLR1, OLR1, BLNK, GIMAP2, HLA-DOA, FCER1G, C3

Column: Table_1.XLSX-Supplementary_Table_1-gene
Caption: genes for each module were identified subsequently according to strong eigengene-based connectivity (kME value; **Supplementary Table 1**)  Click here for additional data file
Genes (156): PYGL, IGSF8, TBXAS1, PCDHGC5, TMED2, S1PR1, BTBD16, DCAKD, WDTC1, SH3TC2, NCKAP1L, SLC1A3, PCDHGA7, LPAR1, SF3B4, TBL1XR1, KMT2C, ACBD5, LACC1, SYK, CFL1, C3AR1, ACTR2, ZNF687, CLDND1, HEPH, CARNS1, CYP27A1, KCTD13, IFITM3, TMEM144, MYRF, VN1R4, CNIH2, VEZF1, CRABP1, PCOLCE, MAPRE3, CNP, ATP6V0B, STON2, EFHD1, IRF2BP1, GLT1D1, RAB1A, SLC30A3, ATXN7L3, TNFRSF1B, ATP6V0C, ZNF536, PNPLA2, COPS7A, IFITM2, NCAM1, PREX1, PLLP, LMAN1, PLEKHH1, ZNF580, NDFIP1, FAM20A, SYNGR3, TBC1D12, MLPH, ADIPOR2, TRAPPC1, CPZ, NEK9, PCDHGA8, LCP1, ADSS2, ATG4C, GPR37, ERMN, PRR5L, SPEF1, SLC7A7, KAT2B, APBB2, LAPTM5, ST18, BTBD1, IPO5, ASIC4, PON2, MUTYH, NRGN, FRMD4B, AOX1, SLC6A20, LRTM2, RNF130, CADM4, PDE8A, LY6E, VAMP3, ARHGAP30, UBALD1, PLP1, GJA1, ZNF761, SLC31A2, TP53BP2, FAM107B, DOCK2, NIPAL4, PLPP2, CLIC1, CNOT3, SCAMP4, MAP7, IGSF11, CASP4, BBOX1, MOG, SH3BGRL3, SLC6A17, PCDHGB3, SPRYD3, PRR12, AIDA, SYP, RAB5C, VAMP2, PRRG1, PTPRN, RAB3A, ADGRA3, DPP9, RAB20, FMOD, GPX8, HPCA, LRRC73, PIANP, SPOCK3, TNFRSF6B, BMPR1B, SP6, AK1, PIN1, XPO7, MYO1E, ITGB2, TMEM59L, UBE2NL, OLFML2A, CACNG3, YBX3, NRROS, GPRC5B, PICALM, PCDHGA12, SLC29A1, CREB5, ANK2
